Paper: PMC11605925
Source: Rummagene, which extracts columns of genes from supplementary tables. Genes are given as human symbols even where the study used another organism, and not in the table's order.

Column: 12911_2024_Article_2769.nxml-Table_12-Main-criteria; 12911_2024_2769_MOESM1_ESM.docx-1-Criteria; 12911_2024_2769_MOESM1_ESM.docx-4-Criteria
Genes (5): C2, C3, C4A, C5, C6
